Paper: PMC10362065 (part 1 of 3)
Gene lists read by software from the paper's tables and supplementary files (Rummagene). Names were converted to human gene symbols, whatever the organism studied; row order is not kept.

Column: 42003_2023_5124_MOESM3_ESM.xlsx-cluster_0_markers-Unnamed_0
Caption: cells (native microglial cells and infiltrated peripheral macrophages) are featured with hallmark genes of M**1**  Supplementary Data 1
Genes (348): SLC2A3, TBCC, LDHB, ARL4C, CCDC88A, NES, KRT17, SDC1, HLA-F, CCNB1, FEZ1, PLP1, COL3A1, HLA-A, CNDP1, SERPING1, PLCG2, HTRA1, STAB1, FOLR2, DDIT4, APOD, TIMP2, TM4SF1, SDS, H1-2, HLA-DRB1, TUBA1A, SOX9, COL1A2, CFD, PPP1R14A, BST2, APLP1, UPP1, MT2A, NRP2, CD74, TOP2A, THBD, MCAM, CPM, EFNA1, CDKN2A, CTSB, CD53, PDK4, MS4A6A, TCF4, C2, PTGER4, GAL, TAGLN, SRGN, MESP1, SPI1, LAPTM5, TAGLN2, OTUD1, GOLM1, COL6A2, FCGR3A, KRT7, S100B, GADD45A, CSTB, HCST, KCTD12, GGH, FBXO32, KRT16, PTPRC, IGFBP7, SELENBP1, LY86, RNASE1, VWF, MGST1, CD37, FCGR2A, SELENOP, CCL18, ADM, DUSP4, VSIG4, CD69, DOK2, H4C3, CST3, HLA-DMB, RBP1, CLDND1, CCL4, GNLY, HLA-DQB1, BGN, TGFB1, S100A6, TREM2, SQLE, RGS2, FADS2, LY6E, GPNMB, SPP1, S100A10, KRT15, COL1A1, GPRC5A, SDF2L1, CH25H, SERPINE1, S100A8, IRF7, COL4A2, GPR183, ABL2, MBP, APOC1, HCLS1, DDIT3, TAMALIN, PSMB9, HAVCR2, ARL5B, CLEC2B, TTYH1, GSTA4, THBS1, SOD2, HES1, FN1, FILIP1L, SERPINA5, EGR3, TINAGL1, PSMD4, RGCC, EREG, S100A11, EMP2, HAPLN3, ITGAX, PREX1, BCL2A1, TAGAP, CENPF, A2M, RGS16, TF, TUBB6, S100A4, CD14, LCP2, MYL9, CCL4L2, PLTP, PCSK1N, MDK, EGR4, COXFA4L2, NCOA7, PERP, EDN1, CCL5, PPIC, IGSF6, CLDN11, C1QB, TNFRSF12A, PCDH9, SOCS3, DUSP2, PLAUR, DAG1, ID1, LST1, C1QA, CKS2, CA2, CSF1R, HLA-DMA, TIMP1, NPW, CCL3L1, ACSL1, NAMPT, TNF, HMOX1, TACSTD2, TNFAIP3, LCP1, NDRG2, C1orf162, HAPLN2, PDZK1IP1, C5AR1, TYMP, SFN, IFIT2, FGL2, ID2, LYPD3, OVOL1, MS4A4A, S100P, HLA-DPA1, S100A9, CITED4, NNMT, NKG7, CXCL3, LAPTM4B, STX11, SLC1A3, S100A14, CTSC, MCM3, VIM, UBE2C, NUPR1, LGMN, ACP5, GPM6B, CDC5L, CCL3, SLC11A1, SERPINH1, PLIN2, MOG, CD151, MRC1, EPCAM, FTL, CXCL2, C1QC, IFITM2, G0S2, RBP7, CCL2, COL4A1, COL18A1, CXCL8, IER3, CTSL, AIF1, DUSP6, SAMSN1, CLDN5, ANP32B, MAP1B, KLK6, IFIT3, CD52, CALD1, HMGB2, IL1B, CXCR4, S100A16, HLA-DQA1, HLA-DRA, FOXC1, FXYD3, KRT8, CALML5, C11orf96, GNAS, ARC, BSPRY, IFI6, CRABP2, MYC, RGS1, PHGDH, ZFAND2A, SGK1, PLEK, TXNIP, CREB5, PPP1R1B, NKX6-2, QPCT, PTGDS, OLR1, PMAIP1, RRAD, GBP2, PHLDA2, SPARC, THY1, SPARCL1, CRYAB, ITGB2, FGFR2, APOE, IGFBP2, IL7R, CXCL13, ZEB2, FYB1, CRABP1, KRT19, CAPS, LYZ, TYROBP, DMKN, CD163, B2M, MAG, ICAM1, CLDN7, ZNF331, GATA3, TGFBI, BAG2, EMP3, CPVL, MUC1, GMFG, AZGP1, HLA-B, HSPA5, NFKBIA, SOX4, MSR1, CENPV, MS4A7, MAFB, CD83, MMP9, KRT18, TIMP3, ITM2A, NLRP3, FCER1G, RHOV, TSC22D3, ACTA2, VAMP5, SFRP1, CD68, PTN, FCGRT, DCN, LAIR1, TUBB2B, ISG15, HLA-DPB1

Column: 42003_2023_5124_MOESM3_ESM.xlsx-cluster_1_markers-Unnamed_0
Caption: cells (native microglial cells and infiltrated peripheral macrophages) are featured with hallmark genes of M**1**  Supplementary Data 1
Genes (574): CD86, GPR34, TAMALIN, CENPV, A2M, LY96, RNASE1, S100P, HLA-DQA1, SLA, CXCR4, NAP1L4, C1QA, SELENOP, CCN2, ALCAM, C1orf54, IFIT3, AQP9, CALML5, PREX1, TMEM176B, HLA-DPA1, CAMLG, GYPC, GPRC5B, LY86, HLA-B, NNMT, PLEK, PCDH9, DCN, COL3A1, ZC3HAV1, EGFL7, CXCL13, STMN1, NCF1, BCL2A1, GIMAP4, SLPI, EMP2, AIF1, TNFAIP3, NDRG2, GLDN, PTPRC, CNDP1, STX11, KLHL6, LAPTM5, ARID5A, COL6A2, ZEB2, COL1A2, B2M, SOD2, C3, TYMS, LDHB, GM2A, CKS1B, PTGER4, CD83, SLC7A7, TPM2, MBP, GNAS, VAMP5, KCNMA1, NFKBIA, FCGRT, HAVCR2, VSIG4, SAMSN1, CCL5, NDRG1, CEBPA, SERPINA5, CD53, CCL8, CCL4, FTL, PCSK1N, NMB, CST3, ABCA2, NCOA7, SQLE, FCGBP, OPTN, CAPG, PLXND1, C11orf96, S100A16, CCL2, PDE4B, IL4I1, CD69, CTSS, KRT15, EGR4, CITED2, TGFB1, LRP1, EREG, CD68, SNRPD1, MGST1, FUCA1, MS4A6A, FBP1, RAB31, DUSP4, OTUD1, CRABP1, DUSP6, CTSZ, CTSD, SPARCL1, DMKN, FAM171A1, SLC16A3, AZGP1, GBP2, MYC, RSAD2, TENT5A, HCST, PDZK1IP1, FCER1G, FBXO32, FCGR2A, SGK1, HLA-A, CCN1, TIMP2, NLRP3, TACSTD2, LYZ, UGT8, CDKN2A, FEZ1, SDS, PRDM1, IL18, ISG15, ADA2, SERPINE1, PHLDA1, ACTA2, FADS2, NES, CLDN11, APOC1, CLDN5, IRF8, SNX10, IFITM2, TRIB1, GPX3, IFI44L, ACP5, CD37, TUBB, C3AR1, DDR1, RGCC, KLF2, ADAMDEC1, ID3, S100A4, STAB1, C5AR1, GMFG, IFI44, ADM, ANXA1, DOK2, FOXC1, SLC31A2, SFRP1, HSPA5, LPL, CYBB, HAPLN3, MYL9, TUBA1A, PLIN2, SDC3, ID2, RND3, IL32, MCM3, CXCL1, CCNB1, ABI3, ARHGAP29, OTOA, HCLS1, HBEGF, MCAM, PPP1R1B, THBD, CAMK2N1, OLFML3, PDK4, ZNF331, MESP1, IFI30, C1QB, PSMD4, SIGLEC1, SERPINF1, CD4, ID1, ARHGDIB, RBM3, HAPLN2, KCTD12, SLC15A3, HAMP, BGN, KRT16, RHOV, APLP1, RGS1, FGR, SPP1, PRCP, NPL, THBS1, PEG10, DAG1, CCL3, PCNA, MARCO, RILPL2, SERPINA1, CXCL8, IER3, BIN1, TK1, SDF2L1, CCRL2, CDC5L, SERPINH1, OAS1, SERPING1, CASP1, TMIGD3, CALD1, ACSL1, FXYD3, CD14, S100A7, EPSTI1, SAMHD1, TBCC, FOLR2, SPI1, MX2, COL4A2, KRT17, CPVL, ITGAM, PHLDA2, MEF2C, SGCB, BHLHE41, APOE, SELENBP1, DDIT4, ITGAX, CCL4L2, IL6, FXYD5, TSC22D3, MX1, MMP9, MRC1, ALDH1A1, TUBA4A, IGFBP2, HMOX1, RRAD, MFSD2A, BTG2, KRT19, LGALS9, MAP3K8, CTSB, TGFBI, AIF1L, GPM6B, UPP1, NRP2, NR4A3, OLR1, IL10, TNFSF13B, IL1B, BASP1, LST1, PDLIM1, PLP1, NPDC1, TTYH1, LGMN, NCF2, CYP27A1, RBP1, ASAH1, NAMPT, GPR183, BSPRY, PDGFB, PTGS2, AREG, CD151, CD163, TIMP1, HYAL2, SOCS3, CYBA, THY1, CSF1R, GBP1, AXL, MOG, CHST11, TAGLN2, CENPF, GOLM1, G0S2, TNFRSF1B, PLTP, DTYMK, KRT8, TREM2, GGH, ATP1B3, PLAU, AKR1B1, BAG2, FKBP1A, MUC1, LCP1, KPNA2, ALDH2, S100A8, HLA-DRA, BTG3, S100A9, S100B, SCIN, PPIC, CLU, RNASE6, B3GNT5, CD84, FGL2, MMP19, CSF2RA, LILRB4, BIRC5, TIMP3, BLVRB, SFN, PLD4, MYBL2, IFI6, PYCARD, TINAGL1, FYB1, S100A14, CKB, IFIT2, UACA, FOSB, SIGLEC10, IRF7, TPM1, PLAUR, GPR84, HCAR3, GRN, CCDC88A, TOP2A, LSP1, CNN3, OASL, LGALS1, VWA1, IGFBP7, FPR1, PMAIP1, S100A10, LPAR6, GADD45G, CLDN7, SLC16A10, LYPD3, TCN2, INSIG1, LCP2, FCGR3A, HSPA6, LCN2, TUBB6, TYMP, HLA-DMB, CCL3L1, SLC44A1, S100A1, MSR1, CD320, TXNIP, TNFRSF12A, COL4A1, CHIT1, TGFBR2, CD33, C1QC, CSTB, ISG20, SCD, VAMP2, HLA-F, CD48, CTSC, EPCAM, NHERF2, ABL2, CFD, PPP1R14A, NKX6-2, VMO1, GAL, METRN, KRT7, LIPA, ATAD2, SLCO2B1, ENTPD1, PERP, UBE2C, TNFAIP2, EMP3, FGFR2, BAG3, ITM2A, GSTA4, C2, FN1, HLA-DPB1, HLA-DRB1, FCGR2B, VWF, LAPTM4B, KLK6, CLEC7A, MT2A, EGR2, COXFA4L2, COL6A1, NPW, SRGN, COXFA4L3, SOX4, QDPR, MS4A4A, CPM, CKS2, TPX2, CH25H, TAGLN, GATA3, SLC2A5, CLDND1, MDK, SPARC, CAPS, H4C3, SCN1B, CTSL, EFNA1, LAIR1, CA2, UCHL1, DAB2, LY6E, CHI3L2, VIM, XAF1, IGSF6, TM4SF1, RBP7, S100A6, ZFP36L2, ALOX5AP, NUPR1, COL18A1, SOX9, CXCL3, CD72, HES1, GNA15, DNAJB1, PTN, KLF6, ITGB2, SLC11A1, CXCL2, ADAP2, CMTM8, CRABP2, APOD, MNDA, PECAM1, EVI2B, SLC1A3, TF, SLC2A3, CLIC3, C1orf162, CD300A, UBE2T, GLRX, HLA-DMA, CRYAB, TAGAP, NR4A2, PTTG1, IL1RN, DUSP2, CLEC4E, COL1A1, F13A1, CSF3R, CD74, CLEC2B, TUBB4B, CCL18, MS4A7, PTGDS, ICAM1, CITED4, CCL20, SPTBN1, MAP1B, SDC1, FPR3, LILRB2, H1-2, TYROBP, RGS2, SMIM3, TNF, CENPW, CNP, MAG, TUSC3, PHGDH, HLA-DQB1, MGP, GAS6, MAFB, ANP32B, GPNMB, PMP22, CXCL10, FCGR1A, KRT18

Column: 42003_2023_5124_MOESM3_ESM.xlsx-cluster_2_markers-Unnamed_0
Caption: cells (native microglial cells and infiltrated peripheral macrophages) are featured with hallmark genes of M**1**  Supplementary Data 1
Genes (560): CCL2, DTYMK, ARHGDIB, HMGB2, GNLY, TMC6, S100A7, SLPI, SERPINA5, CEBPA, IFITM3, NFKBIA, TUBB6, ARID5A, RCAN1, GRN, AIF1L, CLDN11, MUC1, APOC1, COL18A1, CTSS, IGSF6, FYN, PTGER4, KRT18, RASD1, CLU, INSIG1, ISG20, IER5L, CD69, RRAD, CNN3, FDX1, FKBP1A, TK1, ITGAX, FGFR2, NDRG1, MMP9, PLAAT3, NNMT, NAMPT, RBP7, GSTA4, SNX10, UCHL1, GPRC5B, CITED2, SERPING1, SELENOP, UBE2T, UBE2C, HLA-DRA, NHERF2, IGFBP2, CPVL, CDC5L, CAPG, TUBB2B, BST2, TSPAN14, CENPW, SFRP1, CCL18, EGR2, TUBB4B, TAP1, S100A4, MCM3, RNASE1, FCGR3A, NLRP3, HLA-DMB, SAMHD1, ATP1B3, CCNB1, TPX2, TENT5A, FABP5, OTUD1, TMEM176B, CRABP2, SFN, CSTB, PMEPA1, CD163, NDRG2, CHI3L2, CCND1, S100A16, NPDC1, CA2, DNAJB1, SLC11A1, ZFP36L2, PDK4, CAPS, NPW, TAMALIN, MX1, UBE2L3, MS4A4A, HLA-DPA1, SDC1, TMEM176A, HTRA1, MAG, IFIT3, S100A6, TGFB1, SDS, KRT15, THBS1, PDZK1IP1, DOK2, CAVIN1, FN1, HLA-DQB1, EGR3, CH25H, LYZ, FEZ1, KRT16, KLF9, COL4A2, SNRPD1, HMOX1, CLEC2B, ANXA1, DDIT4, EGFL7, THY1, CEMIP2, COL6A1, CTSZ, PEG10, ITGB2, IFI6, TAGLN, BTG2, HLA-A, WARS1, TYMP, TOP2A, GLRX, CYP27A1, KRT8, IFI27, TUSC3, DUSP4, UGT8, DUSP6, HCLS1, FSCN1, GPRC5A, PTGDS, PREX1, SERPINH1, TINAGL1, TAF9, NKG7, EPAS1, HLA-B, TIMP3, PPP1R1B, CERCAM, RBM3, ASAH1, HCST, SAMSN1, IFI44, TGFBI, RBP1, ANKRD37, CXCL8, CXCL13, PLTP, CITED4, UACA, CDKN3, HLA-F, VWA1, ABCA2, CKS2, TACSTD2, EPCAM, GOLM1, HLA-DPB1, HAPLN2, LAPTM4B, MGP, COL3A1, SOX9, IL32, PPP2R5C, B3GNT5, MAP3K8, BIN1, MBP, RGS2, HAPLN3, GCHFR, TM4SF1, PPIC, SLC2A3, GBP1, ADM, YME1L1, METRN, GGH, VAMP5, OASL, CCL3, PSMB9, QPCT, PPP1R2, C11orf96, CTSB, AHI1, BIRC5, PLA2G7, H1-2, CAMLG, PTN, CD37, COL1A1, BCL2A1, CD151, GPM6B, DDIT3, FCGR2A, LEPROTL1, G0S2, CLIC3, SOCS3, CXCR4, RGS16, OLR1, CALML5, PYCARD, SULF2, TMEM144, CYP1B1, GYPC, C1QA, C3, SDF2L1, GPNMB, PDXK, SGK1, HSPA6, HSPA5, PTTG1, BATF, VWF, DDR1, DUSP2, TIMP1, TAGLN2, SCARB2, FILIP1L, MAP1B, ZFAND2A, ENG, UPP1, MGLL, TNFSF10, CENPV, IGFBP7, CKS1B, B2M, CNDP1, C1QB, CDKN2A, FXYD5, NR4A2, FBXO32, GPR183, HES1, LAPTM5, TUBB, LY6E, TNFAIP2, A2M, VAMP2, S100A14, MOG, CCL3L1, DMKN, TUBA1B, TPM2, KLF2, CD68, BSPRY, S100A9, SMC2, NAP1L4, SLC25A37, NES, HLA-DQA1, CCL4, MSR1, OAS1, PMP22, CD14, HILPDA, PDLIM2, FADS2, CD59, H4C3, CLEC7A, FOXC1, UBE2S, CYBA, BGN, ARL4C, PHLDA2, ATL2, TUBA4A, ID2, PCSK1N, ID3, AZGP1, VIM, C5AR1, ITM2A, TBCC, MSMO1, BAG2, S100A8, EGR4, LCP1, ARC, GNB4, TLE5, ID1, NFIB, ZC3HAV1, COL1A2, CNP, CCN2, GADD45G, FGL2, TF, GBP2, MYL9, KRT19, PSMD4, BASP1, BTG3, FCGRT, COXFA4L2, PHLDA1, NAP1L1, SF1, S100A10, CDKN1C, KLK6, PPP1R14A, QDPR, IFI44L, DUSP5, KCTD12, KRT17, NKX6-2, AREG, PDLIM1, CFD, FOSB, IFIT2, PERP, LGALS3BP, EMP2, LCN2, SCRG1, RND3, MGST1, CSF1R, EMP1, TYROBP, KPNA2, RGS1, LAIR1, MKI67, C1QC, SPTBN1, MT2A, CRYAB, APOE, LDHB, DCN, IFITM1, ZEB2, FAM171A1, LGALS9, CALD1, PLCG2, PCNA, GADD45A, SPI1, STOM, CLDN7, EREG, CCL5, CCDC88A, CRABP1, FOLR2, PTPRC, MESP1, TNFSF13B, SGCB, EMP3, AIF1, APOD, TNFAIP3, CCL4L2, MCAM, HAVCR2, COL4A1, HYAL2, IER3, S100P, EFNA1, IFITM2, C1orf162, PLP1, HLA-DMA, PLIN2, RGCC, CTSC, FXYD3, TNFRSF12A, SOX4, TRIB1, PHGDH, SERPINB1, SQLE, S100A11, EVA1B, IL1B, IL7R, FLNA, ARL6IP1, TXNIP, CPM, NCOA7, FXYD6, PLAAT4, ANP32B, CD320, MYBL2, SOD2, SRGN, PLK2, TAGAP, LIPA, ACSL1, LGALS1, PLEK, S100A1, C2, TIMP2, GNAS, ZNF331, CDK18, ARL5B, TYMS, BLVRB, PON2, CXCL2, ISG15, TNF, NMB, OPTN, SLC16A3, MS4A7, GAL, NRP2, CENPF, RRAS, MS4A6A, CREB5, ANGPTL4, KRT7, MAFB, COL6A2, LCP2, XAF1, SELENBP1, IGFBP4, SERPINE1, PLAUR, STMN1, PRNP, CAMK2N1, S100B, LYPD3, ARHGAP29, BHLHE40, TREM2, CXCL3, TUBA1A, CD53, TUBA1C, LGMN, CD83, MDK, CCL20, TPM1, TSC22D3, SLC44A1, RHOV, RILPL2, CD74, GATA3, CST3, TCF4, ICAM1, BAG3, ABL2, DAG1, SPP1, NUPR1, CORO1A, AKR1B1, EDN1, GSN, CKB, ACTA2, GMFG, PCDH9, RPA1, SPARC, FYB1, TTYH1, ATAD2, IRF7, FTL, SCD, CLDND1, PMAIP1, NR4A3, APLP1, IFI35, HLA-DRB1, SMC4, ACP5, IL18, MYC, CTSL, SLC1A3, SPARCL1, VSIG4, COXFA4L3, FCER1G, KLF6, CCN1, CTSD

Column: 42003_2023_5124_MOESM3_ESM.xlsx-cluster_3_markers-Unnamed_0
Caption: cells (native microglial cells and infiltrated peripheral macrophages) are featured with hallmark genes of M**1**  Supplementary Data 1
Genes (302): FGL2, HAPLN2, MBP, IFIT2, GNLY, TUBA1A, CCDC88A, ZEB2, HLA-DQB1, C1orf162, VSIG4, SAMSN1, EREG, SCGB3A1, KRT23, SPI1, FCGRT, GMFG, IER3, NKX6-2, TAGAP, MAG, PMAIP1, MAP3K8, SPARCL1, IL1B, IL7R, HLA-DPB1, SCGB2A1, TNF, AIF1, IFI27, BASP1, FKBP1A, TSC22D3, CPM, GPR183, EPCAM, GGH, FCER1G, FYB1, LCP2, CD14, KRT6B, S100A7, A2M, CAPS, ITM2A, CST3, AREG, BGN, APLP1, TREM2, CKB, CHI3L1, CCL4L2, RGS2, MS4A6A, CD69, KRT7, SFN, ABL2, C5AR1, FCGR2A, NFKBIA, PERP, CXCL8, CENPF, CXCL13, TIMP1, UPP1, WFDC2, ZNF331, CH25H, SF1, CLDN7, HLA-A, TIMP3, GPNMB, S100A16, AZGP1, HLA-B, KLF6, TAMALIN, TGFB1, H1-2, PSMD4, IFI44L, S100B, SRGN, G0S2, S100A10, SGK1, CALD1, COL3A1, CALML5, S100A4, NNMT, ANXA1, CNDP1, RBP1, CFD, IGSF6, C3, C1QC, MS4A4A, PTN, OLR1, FABP5, LYZ, CLDND1, CTSL, PEG10, SLC2A3, PPP1R14A, LAPTM5, FN1, RBM3, CITED4, TACSTD2, HLA-DMB, C11orf96, HLA-DRB1, YME1L1, BST2, HMGB2, ZC3HAV1, ACTA2, CD53, MAP1B, SPARC, ICAM1, GADD45G, CXCR4, IFIT3, GNAS, APOC1, TAGLN2, VWF, EMP3, SLC11A1, CA9, SDS, SERPING1, TUBB2B, SELENOP, SOD2, DOK2, COL1A1, PHGDH, SLPI, FILIP1L, PPP1R1B, MGP, B2M, LCP1, SELENBP1, CTSZ, OTUD1, GPM6B, NDRG1, ITGAX, CDKN2A, ID2, RILPL2, KRT81, CCN2, CCL5, PLAUR, ABCA2, CD74, THBS1, HLA-F, VIM, LGMN, LY6E, LAIR1, SPP1, KRT18, RGCC, TRIB1, STMN1, DCN, PREX1, DNAJB1, RNASE1, CTSB, KRT16, S100A6, CCL18, TCF4, CHI3L2, HLA-DRA, CXCL2, PLP1, LDHB, CCL4, TXNIP, C1QB, CSTB, CRYAB, PCDH9, COL4A2, MESP1, PLIN2, ACSL1, NR4A3, NLRP3, TFF3, ZFP36L2, HLA-DMA, CD83, PLCG2, S100A14, C1QA, KRT17, TYMP, KCTD12, CD37, CPVL, GBP2, ACP5, MAFB, S100A8, SLC1A3, TIMP2, PTPRC, CD68, NAMPT, HCST, THY1, MT2A, CRABP2, HSPA5, TNFAIP3, MSR1, HLA-DQA1, CRABP1, DUSP4, TTYH1, PLTP, HLA-DPA1, PTGDS, MMP9, FOSB, MS4A7, SOCS3, GOLM1, IGFBP7, KLF2, KRT15, CCL3, TYROBP, COL4A1, CSF1R, NRP2, FCGR3A, NKG7, S100A11, MDK, HTRA1, BCL2A1, FXYD3, TENT5A, CLEC2B, LCN2, FEZ1, VAMP5, CTSC, PHLDA1, DUSP6, NR4A2, QDPR, SCGB1D2, MT1G, HSPA6, PMP22, SERPINE1, CLDN11, ZFAND2A, LAPTM4B, GSTA4, TAGLN, MGST1, KRT8, COL1A2, BAG3, COL18A1, KRT19, PLEK, TF, CXCL3, ARHGDIB, FTL, RGS1, ITGB2, HCLS1, MOG, CCL3L1, CD163, HMOX1, APOE

Column: 42003_2023_5124_MOESM3_ESM.xlsx-cluster_4_markers-Unnamed_0
Caption: cells (native microglial cells and infiltrated peripheral macrophages) are featured with hallmark genes of M**1**  Supplementary Data 1
Genes (402): APOC1, CITED4, CCL4L2, FADS2, BCL2A1, ARL6IP1, ECT2, RGS2, COL18A1, GADD45A, PLK1, CCNB2, HMOX1, TGFB1, CDCA3, CFD, BAG2, NFIB, TACC3, CDCA5, SPAG5, NLRP3, RBP7, GSN, THY1, TRIP13, AIF1, GSTA4, OTUD1, GPR183, SOD2, LCP1, PERP, KIF20B, IER3, ACP5, COL3A1, ID2, NDRG1, PLCG2, SAMSN1, PPIC, GGH, COXFA4L3, PTGDS, TUBA1C, HLA-DRB1, TAGLN2, SPP1, PCDH9, ADM, PHLDA1, GNAS, TOP2A, PCLAF, CCL3L1, FXYD3, PRC1, SNRPD1, TIMP2, FGL2, TROAP, CXCL2, CLDND1, TBCC, EMP2, PREX1, PTN, COXFA4L2, PLEK, CEP55, KIF14, LDHB, FANCI, UCHL1, NKX6-2, NUF2, PDXK, ANXA1, DUSP6, FKBP1A, SRGN, TGFBI, TUBA1A, AREG, CD83, HLA-A, SERPINA5, DEPDC1, ATAD2, ZWINT, LCP2, CCDC88A, NAMPT, CCNA2, TXNIP, RPA1, DCN, CDKN2A, ITGB2, CH25H, ASPM, TUBB6, BIRC5, FILIP1L, FGFR2, SOCS3, SLC11A1, FOXC1, GBP2, MXD3, PTTG1, TYMP, GNB4, SGO2, DDIT4, ZNF331, CDKN2D, CDC20, MGP, AURKA, CNDP1, CKAP2, VWF, CLEC2B, H2BC11, DEPDC1B, HLA-DMA, KIF23, MT2A, KRT8, APOD, PTPRC, TAMALIN, PMAIP1, RBM3, B2M, MS4A6A, CRYAB, SELENBP1, ISG20, MAFB, ZFP36L2, CRABP1, UBE2T, HSPA6, PIMREG, CDK1, TUBB4B, S100A14, MSR1, ZEB2, COL4A2, MBP, CA2, HLA-F, BST2, ANP32B, CENPA, HAPLN2, MMP9, KIFC1, MAG, HLA-B, CD74, TTYH1, SERPINE1, CCL4, RRAD, PCSK1N, CD37, CCL5, MGST1, APOE, ASF1B, IGFBP7, NMU, CD69, NFKBIA, THBS1, CKS1B, CPVL, DTYMK, NDRG2, GNLY, HES1, GTSE1, CXCL13, S100A16, MYBL2, CSTB, UBE2C, CDCA8, HCLS1, EPCAM, BGN, GOLM1, EREG, CD163, TAGLN, CTSC, NCAPG, TYMS, LAPTM4B, SACK1D, CENPE, SAPCD2, NCAPD2, RHOV, NDC80, CCL18, UBE2S, SFN, DAG1, HLA-DPB1, MELK, RGS1, CXCR4, KRT18, ITM2A, CALML5, IFIT3, BUB1, RBP1, TF, GPM6B, IL1B, SOX9, NUSAP1, ACTA2, CRABP2, HLA-DQA1, SERPING1, LMNB1, SMC2, PHGDH, TK1, KPNA2, TUBB, LY6E, C3, ACSL1, CLDN7, HCST, C11orf96, GAL, S100A4, TREM2, ABL2, SDC1, HLA-DQB1, HSPA5, MAP1B, MOG, KIF20A, HMMR, TTK, NRP2, IL7R, ISG15, C1QB, COL1A1, KNSTRN, COL4A1, TSC22D3, HMGB2, SPARCL1, CKS2, KRT19, SLPI, AURKB, IFITM2, POC1A, CCNB1, MAD2L1, MDK, CLDN11, CTSB, COL6A2, OLR1, CDKN3, TCF4, FN1, CXCL3, TUBA1B, RACGAP1, KRT17, SQLE, MKI67, FYB1, APLP1, C5AR1, CD14, CENPM, SLC2A3, CENPW, PLIN2, COL1A2, PCNA, STMN1, TIMP1, TPX2, RGCC, SMC4, BTG3, KIF2C, HLA-DMB, PPP1R14A, AZGP1, PBK, NNMT, MAP3K8, TM4SF1, CCL3, H4C3, SPC25, ID1, ITGAX, RRM2, S100B, FCGR3A, PRR11, CENPF, TNFAIP3, NEK2, CAPS, CTSL, PLP1, DHFR, CDC5L, MYC, CPM, G0S2, SPARC, IFI44L, C1orf162, SGK1, LAPTM5, DOK2, C1QA, TYROBP, CDKN2C, VSIG4, VAMP5, FCER1G, KLK6, EMP3, FCGRT, SGO1, NKG7, SLC1A3, MS4A7, GMFG, SOX4, CD151, CLU, ANLN, CD68, ARHGDIB, VIM, CITED2, FEZ1, FOXM1, BASP1, SELENOP, PPP1R1B, PSMD4, FCGR2A, HLA-DPA1, PLAUR, CD53, PMP22, C1QC, GPNMB, PDK4, LYZ, CENPV, CBR3, IFIT2, LGMN, CALD1, TIMP3, CKAP2L, DLGAP5, CKB, CST3, CXCL8, HLA-DRA, A2M, MND1, FABP5, MS4A4A, HJURP, DUSP4, RNASE1, BSPRY, HTRA1, S100A11, FTL, KIF11, UBE2L3, KLF2

Column: 42003_2023_5124_MOESM3_ESM.xlsx-cluster_5_markers-Unnamed_0
Caption: cells (native microglial cells and infiltrated peripheral macrophages) are featured with hallmark genes of M**1**  Supplementary Data 1
Genes (472): COL6A1, TNFSF13B, ID3, ATP1B3, AIF1L, SQLE, GNAS, TAGLN, BGN, NUPR1, HMOX1, S100A14, APOE, ITGB2, NDRG2, SOX9, PPP2R5C, PLTP, PLIN2, STMN1, ARID5A, KLF6, GOLM1, CCL20, PTN, ACP5, TNFSF10, VAMP5, SERPINE1, MESP1, FILIP1L, CD37, CTSC, SCARB2, EREG, SF1, IL18, EMP2, CD74, CALML5, CLEC2B, GNLY, HAPLN3, A2M, TTYH1, IER5L, CCL3L1, IFITM2, IL1B, C1orf162, PSMD4, TK1, CD53, PDXK, SFN, CD83, FXYD3, CENPW, TAMALIN, TUBA4A, SELENBP1, FLNA, C5AR1, APOC1, PMEPA1, DOK2, DUSP5, SAMHD1, MAG, CCL4, CLU, EGR3, IFI6, PTPRC, ARC, RND3, HCLS1, BHLHE40, PCNA, TM4SF1, WARS1, STOM, S100A6, FOSB, SOD2, SERPINA5, QDPR, TIMP1, KCTD12, GSTA4, S100B, GPNMB, HLA-DPB1, ZNF331, CDC5L, SGK1, LAPTM4B, TAGLN2, ZFAND2A, DAG1, BST2, PPP1R2, CD59, TNFAIP3, CPVL, CDK18, MT2A, COL6A2, SCD, ABL2, IGFBP4, MAP3K8, COXFA4L3, NAP1L4, FCGR2A, HMGB2, SDS, PLK2, CKB, IFI44L, AZGP1, TLE5, RILPL2, S100A4, CKS2, LCP1, CH25H, DUSP6, RRAD, TAF9, ACTA2, GMFG, HLA-DQA1, SAMSN1, PPP1R14A, C1QC, FTL, TBCC, CTSL, CCNB1, COL4A1, LCN2, RNASE1, TUBB4B, PCDH9, RBM3, DDR1, OLR1, ZFP36L2, IFI35, RBP1, NCOA7, VAMP2, PYCARD, TNFAIP2, HLA-DMB, DUSP2, CCL18, IER3, CXCR4, C3, CALD1, EMP3, CCN1, TXNIP, SNRPD1, ARL6IP1, CENPF, CRABP1, TCF4, PCSK1N, CKS1B, ADM, TENT5A, TGFBI, COXFA4L2, GYPC, C11orf96, LCP2, COL1A1, SOCS3, HLA-DQB1, UCHL1, IFI44, GADD45A, TNFRSF12A, MCM3, TPM1, EVA1B, DDIT3, TMEM176B, GADD45G, DNAJB1, FCER1G, TF, NKG7, C1QA, GPM6B, TSC22D3, LGALS1, FGL2, CA2, MX1, SOX4, CPM, CD68, ACSL1, CTSB, OASL, LGALS3BP, PLP1, APLP1, RBP7, CITED2, AREG, NES, CXCL8, HLA-DMA, FCGR3A, SLC11A1, FKBP1A, LIPA, LEPROTL1, PERP, EGR4, TPM2, EFNA1, IFIT2, DCN, CRABP2, MGP, S100A9, PDK4, UBE2T, HSPA5, NNMT, NAMPT, ISG20, NLRP3, COL18A1, HLA-DPA1, ITM2A, CRYAB, ZEB2, NDRG1, HAPLN2, KRT17, FCGRT, IL32, PMAIP1, CFD, SPP1, FADS2, TRIB1, CXCL3, FBXO32, CCL3, ISG15, MAP1B, DDIT4, SRGN, SLPI, THBS1, UBE2L3, CREB5, NRP2, CD69, KLK6, S100A11, SERPINH1, HLA-F, EPCAM, G0S2, GLRX, CXCL13, TUBA1A, NR4A2, PPIC, SPARCL1, VIM, MYL9, TYMS, DUSP4, S100A8, CYP1B1, COL1A2, KRT19, LYZ, GGH, TIMP2, CENPV, ARL5B, RGS2, COL3A1, BTG3, H4C3, MDK, IFIT3, TYMP, MYC, TOP2A, GSN, KRT18, FABP5, BTG2, SPTBN1, UBE2C, HLA-B, CDKN1C, CD151, BAG3, PHLDA1, OAS1, AIF1, MUC1, PRNP, MGST1, ATAD2, CCL2, CYBA, IGFBP7, LAIR1, CAMK2N1, PLAAT4, TAGAP, SELENOP, VSIG4, H1-2, CNDP1, GPR183, CLDN7, SLC44A1, UPP1, HLA-DRA, FEZ1, SDF2L1, CST3, IGFBP2, SERPING1, KPNA2, SMC4, PLEK, MS4A7, CTSZ, PLAUR, FDX1, MMP9, ARL4C, KRT7, GBP2, TYROBP, KRT15, EMP1, CORO1A, FN1, CXCL2, HES1, HYAL2, ARHGDIB, PREX1, TIMP3, ID1, KLF2, MS4A6A, MOG, TSPAN14, ASAH1, PTTG1, TAP1, TREM2, IFI27, PSMB9, VWA1, ITGAX, EGFL7, CSTB, CHI3L2, CD14, RGS1, ID2, RHOV, ANXA1, LDHB, GATA3, MBP, XAF1, BCL2A1, FOXC1, TNF, FXYD5, RGCC, SLC25A37, MS4A4A, OPTN, PTGDS, SDC1, TUBA1B, INSIG1, APOD, COL4A2, C1QB, PHLDA2, LGMN, PPP1R1B, CAPS, MGLL, LY6E, TACSTD2, CTSS, CITED4, NR4A3, CNP, OTUD1, ZC3HAV1, TGFB1, CD163, HLA-A, YME1L1, MCAM, KRT8, PHGDH, CCDC88A, THY1, PMP22, IL7R, EPAS1, NPDC1, PLAAT3, LAPTM5, NAP1L1, CLDND1, BASP1, ICAM1, S100A16, SLC1A3, CCL5, ANP32B, IFITM3, HCST, VWF, TINAGL1, CAPG, HSPA6, ENG, B2M, CLDN11, UBE2S, CCL4L2, BSPRY, IRF7, S100A10, TUBB6, TUBB, CDKN2A, MAFB, HLA-DRB1, SLC2A3, RGS16, SPARC, NKX6-2, CTSD, TUBA1C, CCN2, LGALS9, HTRA1, BLVRB, NFKBIA, GBP1, AKR1B1, KRT16, GRN, SERPINB1

Column: 42003_2023_5124_MOESM3_ESM.xlsx-cluster_6_markers-Unnamed_0
Caption: cells (native microglial cells and infiltrated peripheral macrophages) are featured with hallmark genes of M**1**  Supplementary Data 1
Genes (286): FGL2, C1QA, SGK1, AHI1, CLDND1, MAP1B, CA2, NLRP3, ABL2, MUC5B, GGH, PYCARD, HLA-A, UBE2S, METRN, MS4A7, NAMPT, FOXC1, CAPG, MSR1, CD68, CKS1B, S100A4, SLC2A3, MS4A4A, TTYH1, MYC, AZGP1, UBE2T, CCL3L1, CCL2, RNASE1, PLP1, LGMN, CNKSR3, CD53, RGS1, CD59, COXFA4L3, FCGR3A, C1orf162, ACSL1, APOE, NNMT, TIMP3, MYL9, IGFBP2, CNDP1, FABP5, CST3, HMGB2, MT2A, SOD2, APLP1, H1-1, MBP, CLDN11, TAMALIN, PTN, CD37, SNRPD1, PLAAT3, SDS, COL3A1, BLVRB, PLIN2, ATP1B3, CCL18, MAFB, ITM2A, HLA-DMA, CKS2, IFITM3, PPP1R14A, TUBA1B, COXFA4L2, GPM6B, CTSD, PREX1, PLAUR, TUBA1A, G0S2, LGALS3BP, SELENOP, KRT19, H2AC20, UPP1, TNFAIP3, TMEM176B, PTTG1, S100A6, BASP1, GPNMB, B2M, TUBB, CLEC2B, MGP, CTSS, EPCAM, GADD45A, ASAH1, CENPW, LCN2, GSN, THY1, CALD1, NUPR1, QDPR, COL4A1, HLA-DPB1, PSMB9, PLAAT4, NKG7, SPP1, KRT8, FTL, MAG, TNF, IFI6, TYROBP, GYPC, IER3, LDHB, S100A10, CYBA, GMFG, CTSL, SPARCL1, MDK, HCLS1, OTUD1, TAGLN, LYZ, CRYAB, PTPRC, TSC22D3, TYMP, ID2, AKR1B1, SRGN, ACTA2, CPVL, HLA-DQB1, FCGRT, S100B, BCL2A1, ITGB2, CCL5, FEZ1, IGFBP7, IL7R, HLA-DRB1, RGCC, IFITM2, APOC1, LAPTM5, SOCS3, GPR183, TF, NES, TAGLN2, NFKBIA, ISG20, ANXA1, VWA1, LEPROTL1, SPARC, FCGR2A, H2BC15, CD163, NKX6-2, FILIP1L, A2M, BST2, CSTB, CD69, ZNF331, CXCL13, MOG, HAPLN2, BGN, CD74, C1QB, CXCR4, CH25H, MS4A6A, SLPI, COL1A2, MGST1, C21orf58, CXCL2, CXCL8, PHLDA1, FYB1, FKBP1A, CCL4, HLA-B, HLA-DQA1, PTGDS, ARHGDIB, TIMP2, CCL4L2, CD83, C5AR1, BIRC5, S100A11, CFD, IL1B, RASD1, RILPL2, HMOX1, RND3, HLA-DMB, TGFB1, PLTP, S100A8, CTSZ, RBM3, VAMP5, LY6E, IER5L, TGFBI, STMN1, ISG15, VSIG4, ACP5, SERPING1, HLA-DPA1, TUBA1C, IFI27, YME1L1, OLR1, UBE2C, KRT17, LCP1, CRABP2, HLA-F, DOK2, S100A16, CCL3, FN1, GRN, FXYD5, SLC1A3, FCER1G, PLEK, CTSC, HCST, ZEB2, C1QC, CCNB1, CORO1A, CD14, GNLY, PMAIP1, LCP2, C11orf96, HLA-DRA, CTSB, VIM, DUSP4, NAP1L1, TIMP1, CXCL3, SOX4, ITGAX, SAMSN1, HTRA1, PMP22, EMP3, EREG, PLCG2, MUC1, LGALS1, CNP, UBE2L3, APOD, COL4A2, AIF1, CCL20, TREM2, CCDC88A, S100A9, FXYD3, IFIT3, DCN
